Paper: PMC5399393 (part 4 of 11)
Gene lists read by software from the paper's tables and supplementary files (Rummagene). Names were converted to human gene symbols, whatever the organism studied; row order is not kept.

Column: 12864_2017_3667_MOESM7_ESM.xlsx-Depressive_Disorder-node1
Caption: for each member of the ASD sibling group (edge summary included in Additional file **7**)  STRING edge summary for each member of the ASD sibling group. (XLSX 8411 kb)
Genes (458): AANAT ABCB1 ABCB4 ABCB6 ABCC1 ABCG1 ACE ACSL4 ACSS3 ADA ADAMTS16 ADCY1 ADCY2 ADCY3 ADCY4 ADCY5 ADCY6 ADCY7 ADCY8 ADCY9 ADCYAP1 ADK ADM ADORA1 ADORA2A ADRA1A ADRA2A ADRA2C ADRB1 ADRB2 ADRB3 AGO1 AGT AGTR1 AGTR2 AHCY AKT1 AKTIP ALDH2 ALK ALOX5AP AMBP ANK3 ANPEP APAF1 APC APOA4 APOE AR ARRB1 ASMT ATP6V0A1 ATXN3 AVP AVPR1A AVPR1B AXIN2 BCL2 BCR BDNF BHLHE40 BHLHE41 BMAL1 BMAL2 BMP5 BMP7 CACNA1C CALCA CAMK4 CAMKK2 CAT CCK CCKAR CCKBR CCL2 CCR6 CD3E CDH13 CDH7 CHAT CHL1 CHRFAM7A CHRM2 CHRNA3 CHRNA5 CHRNA7 CHRNB4 CLASP2 CLOCK CMTM8 CMYA5 CNP CNR1 CNR2 CNTF CNTNAP2 COMT CPLX1 CPLX2 CPM CPOX CREB1 CREBBP CREM CRH CRHBP CRHR1 CRHR2 CRY2 CSF2RB CSMD1 CSNK1D CSNK1E CTLA4 CTNND2 CTSD CUX1 CXCL8 CYP11B2 CYP1A2 CYP2C19 CYP2C9 CYP2D6 CYP3A4 DAOA DBH DBP DDC DGCR8 DGKH DIO1 DIO2 DISC1 DMTF1 DNMT1 DNMT3A DNMT3B DPP4 DRD1 DRD2 DRD3 DTNBP1 EGF EGFR EGR1 ELP3 EMX2 ENPEP EPHB1 ERBB4 ESR1 ESR2 FADS1 FADS2 FASN FAT4 FGF14 FGF2 FGFR2 FIGN FKBP5 FOXP2 FREM3 FTO FZD3 GABRA2 GABRA3 GABRA6 GABRB3 GABRD GABRE GABRG2 GABRQ GAD1 GAD2 GAL GBA1 GCH1 GDNF GFRA1 GLS2 GNAS GNB1L GNB3 GPBAR1 GPR37 GPRIN2 GPX1 GRIA1 GRIA2 GRIA4 GRID1 GRIK1 GRIK2 GRIK3 GRIK4 GRIN2A GRIN2B GRIN3A GRIP1 GRK5 GRM1 GRM2 GRM3 GRM7 GSK3B GSTM1 GSTT1 GYPB HDAC5 HMGB4 HOMER1 HP HPSE HSPA1A HSPA1B HSPA1L HTR1A HTR1B HTR1D HTR2A HTR2B HTR2C HTR3A HTR3B HTR3C HTR3D HTR3E HTR5A HTR6 HTRA1 HTT IDO1 IDO2 IFNG IFNL3 IFNLR1 IKBKE IL10 IL11 IL18 IL19 IL1A IL1B IL1RN IL2 IL20 IL24 IL4 IL6 IRS1 ITIH1 ITIH3 ITIH4 KCNIP4 KCNJ6 KCNK2 KDR KMO KPNA3 LEF1 LEP LGI1 LGSN LHPP LPO LTA LTA4H MAGI1 MAGI2 MAOA MAOB MAP2K1 MAPK1 MAPK8IP2 MAPT MC1R MC2R MC3R MDGA1 MDGA2 MED12 MLH1 MMP8 MOB1B MSH2 MT-CYB MT-ND2 MT-ND4L MT-ND6 MTHFR MTNR1B MTR MTRR MYT1L NARF NDUFB6 NFATC2 NFIL3 NLGN1 NLRP3 NOS1 NOS1AP NOS2 NOS3 NPAS2 NPAS3 NPY NQO1 NR1D1 NR1I2 NR3C1 NR3C2 NR4A2 NRG1 NRXN1 NT5C1B NT5E NTRK2 NTRK3 NUP214 OCA2 OPN4 OPRM1 ORM1 OXT OXTR P2RX4 P2RX7 P2RY1 PABPC4L PAM PAWR PCLO PCNT PDE10A PDE11A PDE1A PDE1C PDE2A PDE4B PDE5A PDE6A PDE6C PDE9A PDLIM5 PER1 PER2 PER3 PLA2G2A PLA2G4A PLXNA2 POMC PPARGC1A PPM1A PPP1R1B PRDM1 PRKCG PRKCH PRL PRODH PSEN1 PSMB4 PSMD9 PTGS2 PTK2B PTPRR RANGAP1 REEP5 RFC1 RGMA RGS18 RGS4 RHCG RORA ROS1 RPS6KA1 RPS6KA2 S100A10 S100B SACM1L SAT1 SERPINA1 SERPINE1 SIRT1 SLC18A2 SLC1A2 SLC28A1 SLC28A2 SLC29A1 SLC29A2 SLC29A3 SLC29A4 SLC39A4 SLC5A4 SLC6A1 SLC6A2 SLC6A3 SLC6A4 SLC6A5 SLC7A4 SLIT3 SMPD1 SNAP25 SNTG2 SOD2 SRR ST3GAL6 STAC STAT3 STIM1 SV2B SYN3 SYNE1 TBX1 TBXT TCF4 TEAD1 TEF TFAP2B TFCP2 TGFB1 TGFBR2 TH TIMELESS TIPIN TLR2 TLR4 TNF TOB1 TOMM40 TP53 TPH1 TPH2 TRH TRPA1 TRPV1 TSC2 TSNAX TTR UCN UCN2 UCN3 USP46 UST VAMP2 VEGFA VIP VIPR2 VPS33B WNT7A WWC1 XBP1 YWHAE ZBTB20 ZBTB32 ZEB2 ZNF804A

Column: 12864_2017_3667_MOESM7_ESM.xlsx-Depressive_Disorder-node2
Caption: for each member of the ASD sibling group (edge summary included in Additional file **7**)  STRING edge summary for each member of the ASD sibling group. (XLSX 8411 kb)
Genes (417): AANAT ABCB1 ABCB4 ABCB6 ABCG1 ACE ACSL4 ADCY1 ADCY2 ADCY3 ADCY4 ADCY5 ADCY6 ADCY7 ADCY8 ADCY9 ADCYAP1 ADK ADM ADORA1 ADORA2A ADRA1A ADRA2A ADRA2C ADRB1 ADRB2 ADRB3 AGO1 AGT AGTR1 AGTR2 AHCY AKT1 ALDH2 ALK ALKBH3 ALOX5AP AMBP ANK3 ANPEP APC APOE AR ASIC1 ASMT ATF7IP ATP6V0A1 ATXN3 AVP AVPR1A AVPR1B AXIN2 BCL2 BCR BDNF BHLHE40 BHLHE41 BICC1 BMAL1 BMAL2 BMP5 BMP7 CACNA1C CALCA CAMK4 CAMKK2 CAT CCK CCKAR CCKBR CCL2 CCR6 CDH17 CDH7 CHAT CHL1 CHRFAM7A CHRM2 CHRNA3 CHRNA5 CHRNB4 CLOCK CNR1 CNR2 CNTF CNTNAP2 COMT CPLX1 CPLX2 CPOX CREB1 CREBBP CREM CRH CRHBP CRHR1 CRHR2 CRP CRY1 CRY2 CSF2RB CSMD1 CSMD2 CSNK1D CSNK1E CTLA4 CTNND2 CTSD CUX1 CXCL8 CYP11B2 CYP1A2 CYP2C19 CYP2C9 CYP2D6 CYP3A4 DAOA DBH DBP DDC DGCR8 DIO1 DISC1 DNMT1 DNMT3A DNMT3B DPP4 DRD1 DRD2 DRD3 DRD4 DTNBP1 DVL2 EGF EGFR EGR1 ELP3 EMX2 ENPEP EPHB1 ERBB4 ESR1 ESR2 FAAH FABP2 FADS1 FADS2 FASN FAT4 FGF14 FGF2 FKBP5 FOXP2 FREM3 FZD3 GABRA2 GABRA3 GABRA6 GABRB3 GABRD GABRE GABRP GABRQ GAD1 GAD2 GAL GBA1 GCH1 GCNT2 GDNF GFAP GFRA1 GNAS GNB1L GNB3 GPBAR1 GPR37 GPR50 GRIA1 GRIA2 GRIA3 GRIA4 GRID1 GRIK1 GRIK2 GRIK3 GRIN2A GRIN2B GRIN3A GRIP1 GRK5 GRM1 GRM2 GRM3 GRM7 GSK3B GSTM1 GSTT1 GZMK HDAC5 HOMER1 HP HPSE HSPA1A HSPA1B HSPA1L HTR1A HTR1B HTR1D HTR2A HTR2B HTR2C HTR3A HTR3B HTR3C HTR3E HTR5A HTR6 HTRA1 HTT IFNG IFNLR1 IKBKE IL11 IL18 IL19 IL1A IL1B IL1RN IL2 IL20 IL24 IL4 IL6 IRS1 ITIH4 KCNJ6 KDR KMO KPNA3 KYAT3 LEF1 LEP LGI1 LTA4H M6PR MAGI1 MAGI2 MAOA MAOB MAP2K1 MAP2K5 MAPK1 MAPK8IP2 MAPT MC2R MC3R MCTP2 MLH1 MMP8 MOB1B MSH2 MT-CYB MT-ND2 MT-ND4L MT-ND6 MTMR7 MTNR1B MTR MTRR MYO3A NFATC2 NFIL3 NGFR NLGN1 NLRP3 NOS1 NOS1AP NOS2 NOS3 NPAS2 NPAS3 NPY NQO1 NR1D1 NR1I2 NR3C1 NR3C2 NR4A2 NRG1 NRXN1 NT5E NTRK2 NTRK3 NUP214 NXPH1 OCA2 OPN4 OPRM1 OR4B1 ORM1 OXT OXTR P2RX1 P2RX4 P2RY1 PAM PAWR PCNT PDE11A PDE1A PDE1C PDE2A PDE4B PDE5A PDE6A PDE6C PDE9A PDLIM5 PER1 PER2 PER3 PLA2G2A PLA2G4A POMC PON1 PPARGC1A PPM1A PPP1R1B PRDM1 PRKCG PRKCH PRL PRODH PROKR2 PSEN1 PSMB4 PTGS2 PTK2B PTPRR RANGAP1 RGS18 RHCG RORA ROS1 RPS6KA1 RPS6KA2 S100A10 S100B SERPINA1 SERPINE1 SIRT1 SLC10A1 SLC16A2 SLC17A7 SLC18A2 SLC1A2 SLC28A1 SLC28A2 SLC29A4 SLC2A9 SLC5A4 SLC6A1 SLC6A2 SLC6A3 SLC6A4 SMPD1 SNAP25 SNTG2 SOD2 SP4 SPR SRR STAT3 SYN3 TAAR6 TBX1 TBX21 TBXT TCF4 TEAD1 TEF TFAP2B TFCP2 TGFB1 TGFBR2 TH TIPIN TLR2 TLR4 TNF TOB1 TOMM40 TP53 TPH1 TPH2 TRH TRPA1 TRPV1 TRPV4 TSC2 TTC1 TTR UBE3C UCN UCN2 UCN3 VAMP2 VEGFA VIP VIPR2 WFS1 WNT7A XBP1 YWHAE ZBTB32 ZNF804A

Column: 12864_2017_3667_MOESM7_ESM.xlsx-Down_Syndrome-node1
Caption: for each member of the ASD sibling group (edge summary included in Additional file **7**)  STRING edge summary for each member of the ASD sibling group. (XLSX 8411 kb)
Genes (281): ABCA7 ADA ADAM10 ADAM17 ADAMTS13 AFP AKR1A1 ALDH18A1 APOE APP BACE1 BACE2 BACH1 BDNF BHMT BIN1 C4B C5 C9 CAT CBL CBR1 CBS CCDC6 CD2AP CD33 CDKN2A CFB CHI3L1 CLU COL6A1 COL6A2 CP CPS1 CR1 CRLF2 CSF2 CXCL8 CYFIP1 CYP17A1 CYP19A1 DCXR DHFR DNMT3B DSCAM DYRK1A EBF1 EDN3 EDNRB EGFR EPHA1 EPHA3 EPHB2 ERCC2 ERG ESR2 ETS2 ETV6 FMR1 GATA1 GATA4 GJA1 GJB2 GJB3 GJB6 GLS2 GSTM1 GSTP1 GSTT1 HDAC9 HLA-A HLA-B HLA-DQB1 HLA-DRB1 HSD17B1 IDE IKZF1 IL10 IL1A IL1B IL1RN IL6 ITGB2 JAK2 KCNE2 KCNJ6 KIT KMT2A KRAS LCN2 MDM2 MDM4 MPL MS4A6A MTHFD1 MTHFR MTR MTRR MYO9B NES NFKBIZ NGF NKX2-5 NOS3 NPY5R NR3C1 NR3C2 NR4A2 NRAS NRCAM NRG1 NRG2 NRG3 NRIP1 NRP1 NRXN1 NRXN3 NSF NSUN4 NTF3 NTF4 NTRK1 NTRK2 NTRK3 NTS NTSR1 NTSR2 OLIG1 OLIG2 OPRD1 OPRK1 OPRM1 OXT OXTR P2RX7 P2RY8 PAH PAPPA PARD3 PAWR PAX5 PAX8 PBX1 PCYT1A PDE10A PDE11A PDE4B PDE4D PDE9A PDYN PENK PER2 PGR PICALM PICK1 PIK3CG PLCB4 PLCD1 PLCD4 PLCG1 PLCG2 PLD1 PLD2 PMCH PNMT POMC PPP1R1B PPP3CC PRKCA PRL PRLR PRNP PRODH PSEN1 PSEN2 PTN PTPN11 PTPRD PYY RAPGEF3 RAPGEF4 RASA1 RCAN1 RELN REST RET RFC1 RGS1 RGS2 RGS7 RIPK4 RORA RPS6 RUNX1 S100A10 S100B SAT1 SCN8A SDC2 SET SGCE SHBG SHMT1 SHMT2 SLC17A6 SLC18A1 SLC18A2 SLC19A1 SLC1A1 SLC1A2 SLC1A3 SLC1A6 SLC1A7 SLC26A4 SLC5A4 SLC6A1 SLC6A12 SLC6A13 SLC6A2 SLC6A3 SLC6A4 SLC6A5 SLC6A9 SLC7A4 SLITRK1 SLTM SMOX SMS SOD1 SOD2 SORL1 SRD5A1 SST SSTR1 SSTR2 SSTR3 SSTR4 SSTR5 STMN1 STS STX1A SYN1 SYNJ1 SYNJ2 TAC1 TAC3 TACR1 TACR2 TBX1 TBXT TEAD1 TFIP11 TIMP1 TLR9 TMEM132D TMEM98 TNF TNFRSF21 TOR1A TP53 TPH1 TPH2 TRH TRHR TRPM7 TSC2 TSPO TTC3 TTR TYMS UBE3A UCN UCP2 USP7 VEGFA VIP VIPR1 VIPR2 XRCC1 ZBTB21 ZNF804A

Column: 12864_2017_3667_MOESM7_ESM.xlsx-Down_Syndrome-node2
Caption: for each member of the ASD sibling group (edge summary included in Additional file **7**)  STRING edge summary for each member of the ASD sibling group. (XLSX 8411 kb)
Genes (278): ABCA7 ADAM10 ADAM17 ADAMTS13 AIRE AKR7A2 ALDH18A1 APOE APP ARSA BACE1 BACE2 BDNF BHMT BIN1 C4B C5 C9 CAT CBL CBR1 CBS CCDC6 CD2AP CD33 CD55 CDKN2A CHI3L1 CHL1 CLU COL6A2 COL6A3 CP CPS1 CR1 CRELD1 CRLF2 CSF2 CXCL8 CYFIP1 CYP17A1 CYP19A1 DCXR DHFR DNMT3B DRD4 DYRK1A EBF1 EDN3 EGFR EPHA1 EPHA3 EPHB2 ERCC2 ESR1 ESR2 ETS2 ETV6 F3 FLT3 FMR1 GATA1 GATA4 GATA5 GFAP GJA1 GJB6 GSTM1 GSTP1 GSTT1 HDAC9 HLA-A HLA-B HLA-DQB1 HLA-DRB1 IDE IFNG IKZF1 IL1A IL1B IL1RN IL6 ITGB2 JAG1 JAK2 KCNE1 KCNE2 KCNJ6 KIT KRAS LCN2 MAGI2 MDM2 MDM4 MPL MS4A6A MTHFD1 MTHFR MTR MTRR MTX1 MYO9B NES NFKBIZ NGF NKX2-5 NOS3 NPY5R NR3C1 NR4A2 NRAS NRCAM NRG1 NRG2 NRG3 NRIP1 NRP1 NRXN2 NRXN3 NSUN4 NTF3 NTF4 NTRK2 NTRK3 NTS NTSR1 NTSR2 OLIG2 OPRD1 OPRK1 OSM OXT OXTR P2RX4 P2RY8 PAPPA PAWR PAX5 PAX8 PBX1 PCP4 PCYT1A PDE11A PDE4B PDE4D PDE9A PDXK PDYN PENK PER2 PGR PICALM PICK1 PIK3CG PKP1 PLCB4 PLCD4 PLCG1 PLCG2 PLD1 PLD2 PMCH PNMT POMC PPP1R1B PPP3CC PREB PRKCA PRL PRLR PRODH PSEN1 PSEN2 PTN PTPN11 PYY RAPGEF3 RASA1 RCAN1 RELN REST RET RGS1 RGS2 RGS7 RIPK4 RORA RPS6 RTN4R RUNX1 S100A10 S100B SAT1 SCN8A SCT SDC2 SET SHBG SHMT1 SHMT2 SIM2 SLC16A2 SLC17A6 SLC17A7 SLC18A2 SLC19A1 SLC1A1 SLC1A2 SLC1A3 SLC1A4 SLC1A6 SLC1A7 SLC26A4 SLC26A5 SLC2A9 SLC5A4 SLC6A1 SLC6A11 SLC6A2 SLC6A3 SLC6A4 SLC6A9 SLITRK1 SLITRK5 SMOX SOD1 SOD2 SORL1 SP4 SRD5A1 SST SSTR1 SSTR2 SSTR3 SSTR4 SSTR5 STS STX1A SYN1 SYNJ1 SYNJ2 TAC1 TAC3 TACR1 TACR2 TBX1 TBXT TCN1 TCN2 TGM1 THAP1 TIMP1 TLR9 TMEM132E TNF TNFRSF21 TOR1A TP53 TPH1 TPH2 TRH TRHR TSC2 TSPO TTR TYMS UBE3A UCN UCP2 USP7 VEGFA VIP VIPR1 VIPR2 WFS1 XRCC1 ZBTB21 ZNF804A

Column: 12864_2017_3667_MOESM7_ESM.xlsx-Epilepsy-node1
Caption: for each member of the ASD sibling group (edge summary included in Additional file **7**)  STRING edge summary for each member of the ASD sibling group. (XLSX 8411 kb)
Genes (598): ABAT ABCA13 ABCA7 ABCB1 ABCB4 ABCB6 ABCC1 ABCC2 ABCC5 ABCG1 ABCG2 ABLIM1 ACADM ACE ACP1 ACSL4 ACSS3 ADA ADAMTS16 ADCY1 ADCY2 ADCY4 ADCY5 ADCY6 ADCY7 ADCY8 ADCY9 ADH1B ADH4 ADH5 ADH6 ADH7 ADK ADORA1 ADORA2A ADRA1B ADRA2A ADRA2C ADRB1 ADRB2 AGO1 AGRP AGT AKT1 ALDH2 ALDH5A1 ALDOA ALK ALOX5AP AMT ANKK1 AP1S2 AP5Z1 APAF1 APOA4 APOE APP AQP4 AR ARC ARHGAP11B ARID1A ARID1B ARRB1 ARX ASAH1 ASIC1 ASTN2 ATN1 ATP1A2 ATP1A3 ATRX ATXN1 ATXN2 ATXN3 AXIN2 BAG6 BANK1 BDNF BHLHE40 BHLHE41 BLK BRD2 C10orf88 C3 CACNA1A CACNA1G CACNA1H CACNA1I CACNB4 CALCRL CALHM1 CAMKK2 CBS CC2D2A CCL2 CD14 CD3E CD40 CD40LG CDH10 CDH13 CDH7 CDH9 CDK5 CDKL5 CERT1 CGA CHAT CHD2 CHL1 CHRFAM7A CHRM3 CHRM5 CHRNA2 CHRNA3 CHRNA4 CHRNA5 CHRNA7 CHRNB2 CHRNB4 CLASP2 CLCN1 CLCN2 CLCN3 CLCN4 CLCN5 CLCN7 CLN5 CLOCK CNBP CNR1 CNR2 CNTN4 CNTNAP2 COMT CPLX1 CPLX2 CPM CPS1 CPT1A CPT2 CREBBP CREM CRK CRKL CSF2RB CSNK1D CSNK1E CSTB CTLA4 CTNND2 CTSD CUL4B CUX1 CUX2 CXCL8 CYFIP1 CYP11A1 CYP11B1 CYP17A1 CYP19A1 CYP1A1 CYP1A2 CYP1B1 CYP27B1 CYP2A6 CYP2B6 CYP2C19 CYP2C8 CYP2C9 CYP2D6 CYP2R1 CYP3A4 CYP3A5 CYP7A1 DAB1 DAOA DBH DCLK2 DCX DDHD2 DDR2 DHCR7 DHFR DLG2 DLG3 DMTF1 DNAAF4 DOCK3 DRD1 DRD2 DRD3 DRD4 DRD5 DYRK1A EFHC1 EGF EIF4E ELOVL4 EMP1 EMX2 EPHB1 EPHX1 EPM2A ERBB4 ESR1 ESR2 F2 F5 FA2H FABP3 FABP7 FADS1 FAN1 FAS FASN FAT4 FCGR2A FCGR3A FEZF1 FGA FGF14 FGF2 FMO3 FOSB FOXG1 FOXO1 FOXP2 FREM3 FSHB FYN FZD3 GABARAP GABBR1 GABBR2 GABRA2 GABRA3 GABRA4 GABRA5 GABRA6 GABRB1 GABRB2 GABRB3 GABRD GABRE GABRG2 GABRP GABRR2 GAD1 GAD2 GC GCH1 GDNF GFRA1 GHSR GJA1 GLI3 GLRA1 GLRA3 GLRB GLUD1 GLUD2 GNAQ GNB3 GPRIN2 GPX1 GRIA3 GRID1 GRIK1 GRIK2 GRIK3 GRIN1 GRIN2A GRIN2B GRIN3A GRIP1 GRK5 GRM1 GRM2 GRM4 GRM5 GRM7 GRM8 GRPR GSR GSS GSTA3 GSTA4 GSTA5 GSTM1 GSTM3 GSTM4 GSTT1 HCN1 HCN2 HDAC5 HEPACAM HLA-A HLA-B HLA-C HLA-DQB1 HLA-DRB1 HMGA2 HMGB4 HNF4A HNRNPU HOMER1 HP HSPA1A HSPA1B HSPD1 HTR1A HTR1B HTR1D HTR2A HTR2B HTR2C HTR3D HTR3E IDH1 IDH2 IDO2 IFNL3 IKBKE IL10 IL1A IL1B IL1RN IL20 IL21 IL24 IL4 IL6 IL6R INSR IQSEC2 IRF5 IRS1 IRS2 ITGAM ITGB3 ITIH4 KCNAB1 KCND2 KCNE1 KCNE2 KCNH2 KCNIP4 KCNJ10 KCNJ11 KCNJ3 KCNJ6 KCNJ9 KCNMB3 KCNQ2 KCNQ3 KCTD7 KDM5C KDR KHDRBS3 KIF3A KIR2DL2 LARGE1 LASP1 LAT LEF1 LEP LEPR LGI1 LGSN LHCGR LMX1B LSAMP LTA LTA4H MAGI1 MAGI2 MAOA MAOB MAPK8IP2 MAPT MBD5 MBD6 MC2R MC3R MC4R MCHR1 MDGA2 ME2 MECP2 MED12 MEF2C MFAP4 MFSD8 MLH1 MMP2 MMP8 MMP9 MPDZ MSH2 MSR1 MT-ATP6 MT-CYB MT-ND5 MTHFD1 MTHFR MTNR1B MTR MTRR MVP MYH11 NAGS NAT2 NDE1 NELL1 NF1 NFATC2 NFE2L2 NFIL3 NHLRC1 NIPA1 NIPA2 NKX2-5 NLGN1 NLRP3 NOS2 NPY NPY1R NPY2R NPY5R NQO1 NR1I2 NR3C1 NRG1 NRXN1 NT5C1B NT5E OPHN1 OPRM1 ORM1 OSBPL6 P2RX4 P2RX7 PABPC4L PAFAH1B1 PAH PAM PAWR PAX5 PCDH19 PDCD1 PDE10A PDE1C PDE2A PDE5A PDE6A PDE6C PDYN PER2 PER3 PGP PHF8 PHRF1 PIGA POR POU6F2 PPARG PPP1R1B PRKCB PRNP PROKR2 PRRT2 PTEN PTGER3 PTK2B PTPN22 PTPRD PXK RASGRP1 RBFOX1 REEP5 RELN RHAG RHCG RORA RORB SCN1A SCN1B SCN2A SCN2B SCN3A SCN5A SCN7A SCN8A SCN9A SERPINA1 SERPINE1 SETDB1 SETDB2 SEZ6 SHMT1 SIRT1 SLC17A8 SLC1A1 SLC1A2 SLC28A1 SLC28A2 SLC29A1 SLC29A2 SLC29A4 SLC2A1 SLC4A3 SLC6A1 SLC6A11 SLC6A14 SLC6A2 SLC6A3 SLC6A4 SLC6A5 SLC9A1 SLC9A3 SLC9A6 SMARCA2 SMARCA4 SMARCB1 SMARCE1 SMC1A SMS SNAP25 SND1 SOD2 SPG11 SRPX2 STAT4 STX1A STXBP1 SV2A SV2B SV2C SYN3 SYNE1 SYNGAP1 SYT1 SYT11 TAP1 TGFBR2 TIMELESS TIMP2 TIMP4 TIRAP TLR4 TLR9 TNF TNFRSF21 TNFSF4 TOMM40 TP53 TPH1 TPH2 TPP1 TREX1 TRIM32 TRPA1 TRPC4 TSC1 TSC2 TTR TUBGCP5 UBE2A UBE3C UBR5 UCN UGT1A1 UGT1A3 UGT1A4 UGT1A6 UGT1A9 UGT2B7 UPP2 UST VAMP2 VDR VIP VIPR2 VMP1 VPS13B VPS33B VRK2 WNT7A WWC1 XBP1 YWHAE ZBTB32 ZDHHC9 ZEB2 ZFYVE26 ZNF80

Column: 12864_2017_3667_MOESM7_ESM.xlsx-Epilepsy-node2
Caption: for each member of the ASD sibling group (edge summary included in Additional file **7**)  STRING edge summary for each member of the ASD sibling group. (XLSX 8411 kb)
Genes (579): ABAT ABCA7 ABCB1 ABCB4 ABCB6 ABCC2 ABCC5 ABCC6 ABCG1 ABCG2 ABLIM1 ACADM ACE ACP1 ACSL4 ACSS3 ADCY1 ADCY2 ADCY4 ADCY5 ADCY6 ADCY7 ADCY8 ADCY9 ADH1A ADH1B ADH4 ADH5 ADH6 ADK ADORA1 ADORA2A ADRA1B ADRA2A ADRA2C ADRB1 ADRB2 AGO1 AGRP AGT AKT1 ALDH2 ALDH5A1 ALDOA ALK ALOX5AP AMT ANKK1 ANO3 AP1S2 AP3M2 AP5Z1 APC APOE APP AR ARC ARHGEF9 ARID1A ARID1B ARX ASIC1 ASIC2 ASTN2 ATN1 ATP1A2 ATP1A3 ATP7B ATRX ATXN1 ATXN2 AXIN2 BANK1 BDNF BHLHE40 BHLHE41 BLK BRD2 C3 CACNA1A CACNA1G CACNA1H CACNA1I CACNG3 CAMKK2 CBS CCL2 CD14 CD3E CD40 CD40LG CDH10 CDH17 CDH7 CDH9 CDK5 CDKL5 CGA CHAT CHD2 CHL1 CHMP2B CHRFAM7A CHRM3 CHRM5 CHRNA2 CHRNA3 CHRNA4 CHRNA5 CHRNB2 CHRNB4 CLCN1 CLCN2 CLCN3 CLCN5 CLCN6 CLN5 CLOCK CNOT3 CNR1 CNR2 CNTN4 CNTNAP2 COMT CPA2 CPLX1 CPLX2 CPOX CPS1 CPT1A CPT2 CREBBP CREM CRK CRKL CRP CSF2RB CSMD2 CSNK1D CSNK1E CSNK1G2 CSTB CTLA4 CTNND2 CTSD CUX1 CUX2 CXCL8 CYFIP1 CYP11A1 CYP11B1 CYP17A1 CYP19A1 CYP1A1 CYP1A2 CYP1B1 CYP24A1 CYP27B1 CYP2A6 CYP2B6 CYP2C19 CYP2C8 CYP2C9 CYP2D6 CYP2R1 CYP3A4 CYP3A5 CYP7A1 DAB1 DAO DAOA DBH DCLK2 DCX DDR2 DHCR7 DHFR DLG2 DLG3 DLX2 DMTF1 DNAAF4 DOCK3 DRD1 DRD2 DRD3 DRD4 DRD5 EFHC1 EGF EIF4E ELP4 EMX2 ENPEP EPHB1 EPHX1 EPM2A ERBB4 ESR1 ESR2 F2 F5 FA2H FABP2 FABP3 FABP5 FABP7 FADS1 FAN1 FAS FASN FAT4 FCGR2A FCGR3A FCGR3B FGA FGF2 FOLH1 FOSB FOXG1 FOXO1 FOXP2 FSHB FYN FZD3 GABARAP GABBR1 GABBR2 GABRA1 GABRA2 GABRA3 GABRA4 GABRA5 GABRA6 GABRB1 GABRB2 GABRB3 GABRD GABRE GABRG2 GABRP GABRR2 GAD1 GAD2 GBA1 GC GCH1 GCHFR GDNF GFRA1 GHSR GJA1 GLI3 GLRA1 GLRA3 GLRB GLUD1 GLUD2 GNA11 GNAQ GNB3 GPRIN2 GRIA3 GRID1 GRIK1 GRIK2 GRIK3 GRIN1 GRIN2A GRIN2B GRIN3A GRIP1 GRK5 GRM1 GRM2 GRM4 GRM5 GRM7 GRM8 GRPR GSR GSS GSTA3 GSTA4 GSTA5 GSTM1 GSTM3 GSTM4 GSTT1 GZMK HCN1 HCN2 HDAC5 HEPACAM HLA-A HLA-B HLA-C HLA-DQB1 HLA-DRB1 HNF4A HNRNPU HOMER1 HP HSPA1A HSPA1B HSPD1 HTR1A HTR1B HTR1D HTR2A HTR2B HTR2C HTR3C HTR3E IDH1 IDH2 IDO2 IKBKE IL10 IL1A IL1B IL1R1 IL1RAPL1 IL1RN IL20 IL21 IL24 IL4 IL6 IL6R IMPA2 INHA INSR IRF5 IRS1 IRS2 ITGB3 ITIH4 KCND2 KCNE1 KCNE2 KCNH2 KCNIP4 KCNJ10 KCNJ11 KCNJ3 KCNJ6 KCNMB3 KCNMB4 KCNQ1 KCNQ2 KCNQ3 KDM5C KDR KIF3A KIR2DL2 KMO KRIT1 LAMB1 LAMB4 LARGE1 LAT LEF1 LEP LEPR LGI1 LGSN LHB LHCGR LILRB1 LMX1B LTA4H MAGI1 MAGI2 MAOA MAOB MAPK8IP2 MAPT MC2R MC3R MC4R MCHR1 ME2 MECP2 MED12 MEF2C MEFV MEP1A MFAP4 MFSD8 MLH1 MMP2 MMP8 MMP9 MPDZ MSH2 MSR1 MT-ATP6 MT-CYB MTHFR MTNR1B MTR MTRR MVP MYH11 NADSYN1 NAGS NAT2 NDE1 NF1 NFATC2 NFE2L2 NFIL3 NHLRC1 NIPA1 NKX2-5 NLGN1 NLGN4Y NLRP3 NOS2 NPY NPY1R NPY2R NPY5R NQO1 NR1I2 NR3C1 NRG1 NRXN1 NT5E NXPH1 OPHN1 OPRM1 OR4B1 ORM1 OSBPL6 P2RX4 PAFAH1B1 PAM PAWR PAX5 PCDH19 PDCD1 PDE1C PDE2A PDE5A PDE6A PDE6C PDYN PER2 PER3 PGP PHF6 PHF8 PHOX2B PHRF1 PNPO POLG PPARG PPP1R1B PRKCB PRNP PROKR2 PRRT2 PTEN PTGER3 PTK2B PTPN22 PTPRD PXK RALBP1 RASGRP1 RBFOX1 RELN RHAG RHCG RNF213 RORA RORB SCN1A SCN1B SCN2A SCN2B SCN3A SCN5A SCN8A SCN9A SERPINA1 SERPINE1 SETDB1 SETDB2 SHMT1 SIGMAR1 SIRT1 SLC17A8 SLC1A1 SLC1A2 SLC22A4 SLC25A27 SLC28A1 SLC28A2 SLC29A4 SLC2A3 SLC4A3 SLC6A1 SLC6A11 SLC6A2 SLC6A3 SLC6A4 SLC9A1 SLC9A3 SLC9A6 SMARCA2 SMARCA4 SMARCB1 SMARCE1 SMC1A SNAP25 SND1 SOD2 SPG11 SPG21 STAT4 STK38 STS STX1A STXBP1 SV2A SYN3 SYNE1 SYT1 TBX21 TCN2 TGFBR2 TIMP2 TIMP4 TLR4 TLR9 TNF TNFRSF13B TNFRSF21 TNFSF4 TOMM40 TP53 TPH1 TPH2 TPP1 TRIM32 TRIP12 TRPA1 TSC1 TSC2 TTR TUBGCP5 UBE2A UBE3C UCN UCN2 UGT1A1 UGT1A3 UGT1A4 UGT1A6 UGT1A9 UGT2B7 UPF3B VAMP2 VIP VIPR2 VMP1 VPS13B VPS33B VRK2 WNT7A XBP1 YWHAE ZBTB32 ZDHHC9 ZEB2 ZFYVE26

Column: 12864_2017_3667_MOESM7_ESM.xlsx-Fragile_X_Syndrome-node1
Caption: for each member of the ASD sibling group (edge summary included in Additional file **7**)  STRING edge summary for each member of the ASD sibling group. (XLSX 8411 kb)
Genes (118): AGO1 AKR1C2 AKT1 AMH APOE APP AR ARC ASAH1 ATN1 ATXN3 BDNF BRCA1 BRCA2 C2 C7 CA2 CAMK4 CAV1 CCDC6 CD82 CDH1 CDKN1A CELF1 CHD2 CRHR1 CSH2 CTCF CYFIP1 CYFIP2 DLG4 DMD DMPK DSE EEF1A1 EPHB2 FLNA FMR1 FOS FXN FXR1 FXR2 G3BP1 GDI1 GPC3 GRK2 HDAC4 HDAC9 HOXA1 HTR7 HTT ID4 IGF1 IL10 IL6 INHA JAG1 JUN KIT KRT8 MAOA MAP1B MAPK3 MECP2 MMP1 MMP9 NBN NDOR1 NOS1 NR1H4 NRG1 NSD1 NUFIP1 OCA2 OXT PAH PIK3CA PITX2 POU3F4 PPP2R5C PRDX2 PRKG1 PROM1 PSMB5 PSMB6 PSMB7 PTPN5 RAN RBM4 RCAN1 REST RFC4 RGS4 RLN3 RPL10 RPLP0 RPS6 RPS6KB1 SHBG SIRT1 SLC10A3 SLC1A2 SLC1A3 SLC6A4 SMN1 SOX3 SPARC SRY TBXT TH TIMP1 TNF TRAP1 TWIST1 UBE3A WNT7A WRN YBX1

Column: 12864_2017_3667_MOESM7_ESM.xlsx-Fragile_X_Syndrome-node2
Caption: for each member of the ASD sibling group (edge summary included in Additional file **7**)  STRING edge summary for each member of the ASD sibling group. (XLSX 8411 kb)
Genes (110): AFF1 AFF2 AGO1 AKT1 AMH APC APOE APP AR ARC ARSA ARX ATN1 ATXN1 ATXN3 BRCA2 C2 C5 CA2 CAMK4 CAV1 CCDC6 CD82 CDH1 CDKN1A CPD CRHR1 CTCF CYFIP1 CYFIP2 DGCR8 DLG4 DLGAP3 DMD DMPK EEF1A1 EEF1A2 EIF2AK2 ESR1 FLNA FMR1 FOS FXN FXR1 FXR2 G3BP1 GDI1 GRK2 HDAC4 HDAC9 HPRT1 HTR7 HTT ID4 IGF1 IL6 INHA JAG1 JUN KIT KRT8 MAOA MAP1B MAPK3 MECP2 MMP1 MMP9 NBN NFYB NOS1 NR3C2 NRG1 NSD1 NUFIP1 OXT PIK3CA PITX2 PRDX2 PROM1 PSMB5 PSMB6 PSMB7 RAN RBM4 RENBP REST RFC4 RIPK1 RPL10 RPLP0 RPS6KB1 SIRT1 SLC12A2 SLC1A2 SLC1A3 SLC6A4 SNRPN SORT1 SPARC TARDBP TH TIMP1 TNF TRAP1 TWIST1 UBE3A WNT7A WRN YBX1 ZFY

Column: 12864_2017_3667_MOESM7_ESM.xlsx-Intellectual_Disability-node1
Caption: for each member of the ASD sibling group (edge summary included in Additional file **7**)  STRING edge summary for each member of the ASD sibling group. (XLSX 8411 kb)
Genes (381): ABCA7 ABCB1 ABCC2 ABCD2 ABCD3 ABCD4 ACSL4 ADA ADGRG1 ADRB2 AHSG AKAP5 AKR1C2 ALDH18A1 ANKH ANKRD11 AP1S2 AP4B1 AP5Z1 APBA2 APOE APP AR ARHGAP11B ARID1A ARID1B ARID4A ARX ASPM ASTN2 ASXL1 ATN1 ATRX ATXN1 ATXN3 AUTS2 B3GALNT2 BACE1 BACE2 BDNF BHMT BIN1 BMP15 BMPR2 BRAF CACNA1A CADPS2 CALHM1 CAMK2A CAMK4 CASK CBS CC2D1A CC2D2A CD1B CD1D CD2AP CD33 CD36 CDK1 CDK5R1 CDKL5 CEP290 CHD2 CHD8 CHRNA4 CHRNA7 CLASP2 CLIP1 CLU CNKSR2 CNTN4 CNTNAP2 COL2A1 COL6A1 COMT CPAP CPS1 CR1 CREBBP CRLF2 CRPPA CTNNB1 CUL4B CUL7 CYFIP1 CYP17A1 CYP19A1 CYP2C19 CYP2C9 CYREN DAXX DCX DEAF1 DHCR7 DHFR DIO2 DLG1 DLG2 DLG3 DLGAP2 DMD DMPK DNM1 DNMT3A DNMT3B DPP10 DPP6 DRD2 DTNBP1 DYRK1A EDN3 EDNRB EFTUD2 EHMT1 EIF4A3 EN1 EPHA1 ERBB4 ERCC2 ESCO2 ESR2 ETS2 FA2H FAM120C FBLN2 FBN1 FKRP FLRT3 FLT3 FMR1 FOXC1 FOXG1 FOXP1 FOXP2 FSHR FTSJ1 FXN GABRA2 GABRA5 GABRB3 GABRG1 GABRG3 GATA1 GATA4 GATA5 GCH1 GDF9 GDI1 GHR GLUD1 GLUD2 GPC3 GPI GPRIN2 GRIA3 GRIK4 GRIN1 GRIN3A GRIP1 GRM1 GRM5 GRM7 GSTM1 GSTP1 GSTT1 H3-3A HDAC4 HDAC9 HLA-DRB1 HMGB1 HNF1A HNRNPU HOXA1 HRAS HTT HUWE1 IDE IKZF1 IL10 IL1A IL1B IL1RAPL1 IL1RN IL6 IQSEC2 JAK2 JARID2 KAT6B KCNE1 KCNE2 KCNH2 KCNJ10 KCNJ3 KCNK9 KDM5C KIF4A KIF5C KMT2A KRAS KSR2 L1CAM LARGE1 LDLR LIN7A LRRTM2 MAGI2 MAOA MAP2K1 MAP2K2 MAPT MAX MCAT MCPH1 MDM2 MDM4 MECP2 MED12 MEF2C METTL23 MFAP4 MPP7 MS4A6A MTHFD1 MTHFR MTR MTRR MYLIP MYO9B NDE1 NDN NDP NEDD4 NF1 NFIX NIPBL NKX2-5 NLGN1 NLGN2 NLGN3 NLGN4X NMRK1 NONO NOS3 NPAP1 NPHP1 NR3C2 NRG1 NRGN NRXN1 NSD1 NSUN2 OBSL1 OCA2 OPHN1 PAH PAK2 PAK3 PARD3 PCBD1 PCDH19 PDE10A PDE4D PGAP1 PHF6 PHF8 PICALM PIK3C3 PITX2 PLA2G6 PLP1 POMGNT1 POMT1 POMT2 POU1F1 POU3F3 PRKAR1A PRKN PRNP PRODH PSEN1 PSMB5 PTEN PTK2 PTPN11 PTS QDPR RAB3GAP1 RAB3GAP2 RAC1 RAF1 RAI1 RCAN1 RET RFC1 RGMA RIPK4 RNPS1 RORB RPS6KA3 RTEL1 RUNX1 SCN1A SCN2A SERPINA1 SETBP1 SGCE SHANK2 SHANK3 SHMT1 SHMT2 SLC19A1 SLC1A2 SLC1A3 SLC25A5 SLC2A1 SLC2A4 SLC6A3 SLC6A4 SLC9A6 SMAD4 SMARCA2 SMARCA4 SMARCB1 SMARCE1 SMC1A SMC3 SNAP25 SOD2 SORL1 SOS1 SPG11 SPTB SST STX1A STXBP1 SYNGAP1 SYT1 TBC1D24 TBC1D7 TBL1XR1 TBR1 TBX1 TBXT TC2N TCF12 TCF4 TCOF1 TFDP1 TGFBR1 TGFBR2 TH TNF TP53 TPH2 TRAPPC9 TRIO TSC1 TSC2 TSHR TSPAN7 TYMS UBE2A UBE3A UBR1 UPF3A UPF3B USP34 USP7 USP9X VAMP2 VCX3A VIP VLDLR WRN XPO1 XRCC1 ZEB2 ZFYVE26 ZMYM3 ZMYND11

Column: 12864_2017_3667_MOESM7_ESM.xlsx-Intellectual_Disability-node2
Caption: for each member of the ASD sibling group (edge summary included in Additional file **7**)  STRING edge summary for each member of the ASD sibling group. (XLSX 8411 kb)
Genes (394): ABCA7 ABCB1 ABCC2 ABCD1 ABCD2 ABCD3 ACSL4 ACY1 ADRB2 AHI1 AHSG AKAP5 ALDH18A1 ALG13 ANKH ANKRD11 AP1S2 AP4B1 AP5Z1 APOE APP AR ARHGEF6 ARID1A ARID1B ARID4A ARPP21 ARSA ARX ASPM ASTN2 ASXL1 ATN1 ATRX ATXN1 ATXN3 AUTS2 B3GALNT2 B3GLCT BACE1 BACE2 BBS9 BHMT BIN1 BMP15 BMPR2 BRAF CACNA1A CADPS2 CAMK2A CAMK4 CASK CBS CC2D1A CC2D2A CCDC22 CD1C CD2AP CD33 CD36 CD55 CDK1 CDK5R1 CDKL5 CHD2 CHD8 CHL1 CHRDL1 CHRNA4 CLIP1 CLU CNTN4 CNTNAP2 COL2A1 COL6A1 COL6A2 COMT CPAP CPS1 CR1 CRBN CREBBP CRELD1 CRLF2 CTNNB1 CUL4B CYFIP1 CYP17A1 CYP19A1 CYP2C19 CYP2C9 DAAM1 DAXX DCX DHCR7 DHFR DLG1 DLG2 DLG3 DLGAP2 DLX2 DMD DMPK DNM1 DNMT3A DNMT3B DOC2A DPP6 DRD2 DRD4 DTNBP1 DYRK1A EDN3 EEF1A2 EFTUD2 EIF4A3 ELN EN1 EPHA1 ERBB4 ERCC2 ESCO2 ESR1 ESR2 ETS2 FA2H FBN1 FKRP FKTN FLRT3 FLT3 FMR1 FOXC1 FOXG1 FOXP1 FOXP2 FRZB FTSJ1 FXN FXR2 GABRA2 GABRA4 GABRA5 GABRB3 GABRG1 GABRG3 GATA1 GATA4 GATA5 GCH1 GCK GDF9 GDI1 GHR GLUD1 GLUD2 GMPR GPRIN2 GRIA3 GRIN1 GRIN3A GRM1 GRM5 GRM7 GSTM1 GSTT1 GTF2I H3-3A HDAC4 HDAC9 HMGB1 HNF1A HNRNPU HRAS HTT HUWE1 IDE IDUA IFNG IKZF1 IL1A IL1B IL1RAPL1 IL1RAPL2 IL1RN IL6 INHA JAG1 JAK2 JARID2 KAT6B KCNE1 KCNE2 KCNH2 KCNJ10 KCNJ3 KCNK9 KDM5C KIF4A KRAS KSR2 L1CAM LARGE1 LRRTM2 MACROD2 MAGI2 MAOA MAP2K1 MAP2K2 MAPT MAX MCAT MCPH1 MDM2 MDM4 MECP2 MED12 MEF2C MFAP4 MPP7 MRPS9 MS4A6A MTHFR MTR MTRR MYLIP MYO9B NCALD NDE1 NDN NEDD4 NF1 NIPBL NKX2-5 NLGN1 NLGN2 NLGN3 NLGN4X NMRK1 NONO NOS3 NPAP1 NPHP1 NR3C2 NRG1 NRGN NRXN1 NSD1 NSUN2 NTAN1 OBSL1 OMG OPHN1 OSTF1 OTX1 PAK2 PAK3 PARD3 PCBD1 PCDH19 PDE4D PEX7 PHF6 PHF8 PIK3C3 PITX2 PLA2G6 PLEKHG3 PLP1 POMGNT1 POMT1 POMT2 POU1F1 POU3F3 PQBP1 PRKAR1A PRKN PRODH PSEN1 PSMB5 PTEN PTK2 PTPN11 PTS QDPR RAB18 RAB3A RAB3GAP2 RAB40AL RAC1 RAF1 RAI1 RCAN1 RET RIPK4 RNF128 RNF213 RNPS1 RORB RPS6KA3 RRM2B RTEL1 RUNX1 SCN1A SCN2A SERPINA1 SETBP1 SHANK2 SHMT1 SHMT2 SIM2 SLC16A2 SLC19A1 SLC1A2 SLC1A3 SLC25A5 SLC2A4 SLC6A3 SLC6A4 SLC6A7 SLC6A8 SLC9A6 SMAD4 SMARCA2 SMARCA4 SMARCB1 SMARCE1 SMC1A SMC3 SMG6 SNAP25 SOD2 SORL1 SOS1 SP4 SPG11 SPG21 SPR SPTB SST ST7 STAG2 STX1A STXBP1 SYNGAP1 SYP SYT1 TBC1D24 TBL1XR1 TBR1 TBX1 TBX2 TBX4 TBXT TCF12 TCF4 TCN1 TCN2 TFAP4 TFDP1 TGFBR1 TGFBR2 TH THOC6 TNF TNFRSF13B TP53 TPH2 TRIO TSC1 TSC2 TSHR TSPAN7 TYMS UBE2A UBE3A UBR1 UPF3A UPF3B USP7 USP9X VAMP2 VIP VIPR2 VPS13B WNK3 WRN XPO1 XRCC1 ZBTB21 ZBTB33 ZEB2 ZFYVE26 ZMYND11

Column: 12864_2017_3667_MOESM7_ESM.xlsx-ObsessiveCompulsive_Disorder-node1
Caption: for each member of the ASD sibling group (edge summary included in Additional file **7**)  STRING edge summary for each member of the ASD sibling group. (XLSX 8411 kb)
Genes (328): AANAT ABCB1 ACHE ACTN2 ADA ADCYAP1 ADCYAP1R1 ADORA2A ADORA2B ADORA3 ADRA1A ADRA1B ADRA1D ADRA2A ADRB1 ADRB2 AGT AGTR1 AKAP9 ALDH5A1 APOE ARHGAP35 ASTN1 ASTN2 ATP10A ATXN1 AVP AVPR1A AVPR2 BDKRB1 BDKRB2 BDNF BTBD9 CACNA1C CALCA CALCB CARTPT CCK CCKAR CCKBR CCL2 CDH2 CHAT CHRM1 CHRM2 CHRM3 CHRM5 CHRNA1 CHRNA2 CHRNA5 CHRNA6 CHRNA7 CHRNB1 CHRNB2 CHRNB3 CHRNB4 CHRNE CHRNG CNR1 CNTF CNTFR CNTN1 CNTN2 CNTN3 CNTN5 CNTN6 CNTNAP1 CNTNAP2 COMT CORT CRH CRHBP CRHR1 CRHR2 CYP2C19 CYP2D6 DBH DBI DDC DISC1 DLG1 DLG2 DLG3 DLGAP1 DLGAP2 DRD1 DRD2 DRD3 DRD4 DRD5 DTNBP1 EGF EGFR ESR2 GABBR1 GABBR2 GABRA2 GABRA3 GABRA5 GABRA6 GABRB2 GABRB3 GABRD GABRE GABRG1 GABRG2 GABRG3 GABRP GABRQ GABRR1 GABRR2 GABRR3 GAD1 GAD2 GAL GALR1 GALR2 GALR3 GCH1 GDNF GHRH GHRHR GLO1 GLRA1 GLRA2 GLRA3 GLRB GMFB GNB3 GNRH1 GNRH2 GNRHR GRIA1 GRIA2 GRIA3 GRIA4 GRIK1 GRIK2 GRIK3 GRIK4 GRIK5 GRIN2A GRIN2B GRIN3A GRIP1 GRK3 GRM2 GRM3 GRM4 GRM5 GRM6 GRM7 GRP HCRTR1 HCRTR2 HGF HOMER1 HOMER2 HOXA1 HTR1A HTR1B HTR1D HTR1E HTR1F HTR2A HTR2B HTR2C HTR3A HTR3B HTR3C HTR3D HTR3E HTR4 HTR5A HTR6 HTR7 HTT IL1B IMMP2L INPP1 KCNN3 KDM4C KNG1 L1CAM LEP LEPR LHCGR LIF LMX1A LYN MAGI2 MAOA MAOB MEIS2 NBEA NCAM1 NEUROD1 NEUROD2 NEUROG1 NGF NKX2-1 NLGN1 NLGN2 NOS1 NOS1AP NOS2 NOS3 NPPA NPPB NPPC NPR1 NPR2 NPSR1 NPY NPY2R NPY5R NR3C1 NR3C2 NRCAM NRG1 NRG2 NRG3 NRP1 NRXN1 NRXN3 NSF NSUN4 NTF3 NTF4 NTRK1 NTRK2 NTRK3 NTS NTSR1 NTSR2 OCA2 OLIG1 OLIG2 OPRD1 OPRK1 OPRM1 OXT OXTR PAH PBX1 PCYT1A PDYN PENK PICK1 PIK3CG PLCB4 PLCD1 PLCD4 PLCG1 PLCG2 PLD1 PLD2 PMCH PNMT POMC PPP1R1B PRKCA PRL PRLR PRODH PTPRD PYY RAPGEF4 RELN S100B SDC2 SERPINA1 SERPINA6 SGCE SHBG SHMT2 SKOR1 SLC17A6 SLC18A1 SLC1A1 SLC1A2 SLC1A3 SLC1A6 SLC1A7 SLC22A3 SLC6A1 SLC6A12 SLC6A13 SLC6A2 SLC6A3 SLC6A4 SLC6A5 SLC6A9 SLITRK1 SLITRK5 SLTM SNAP23 SNAP25 SNAP91 SOD2 SST SSTR1 SSTR2 SSTR3 SSTR4 SYN1 TAC1 TAC3 TACR1 TACR2 TBXT TEAD1 TFIP11 TNF TOR1A TPH1 TPH2 TRH TRHR TRIM32 TRPM7 TSC2 UBE3A UCN UCP2 VIP VIPR1 VIPR2

Column: 12864_2017_3667_MOESM7_ESM.xlsx-ObsessiveCompulsive_Disorder-node2
Caption: for each member of the ASD sibling group (edge summary included in Additional file **7**)  STRING edge summary for each member of the ASD sibling group. (XLSX 8411 kb)
Genes (325): AANAT ABCB1 ACHE ACTN2 ADCYAP1 ADCYAP1R1 ADORA2A ADORA2B ADORA3 ADRA1A ADRA1B ADRA1D ADRA2A ADRB1 ADRB2 AGT AGTR1 AKAP9 ALDH5A1 APOE ARHGAP35 ASTN1 ASTN2 ATP10A ATXN1 AUTS2 AVP AVPR1A AVPR2 BDKRB1 BDKRB2 BDNF BTBD9 CACNA1C CALCA CALCB CAMK1 CARTPT CCK CCKAR CCKBR CCL2 CDH2 CDH9 CHAT CHRM1 CHRM2 CHRM3 CHRNA1 CHRNA2 CHRNA5 CHRNA6 CHRNB1 CHRNB2 CHRNB3 CHRNB4 CHRND CHRNE CHRNG CNR1 CNTF CNTFR CNTN1 CNTN2 CNTN3 CNTN5 CNTN6 CNTNAP1 CNTNAP2 COMT CPQ CRH CRHBP CRHR1 CRHR2 CRIPT CYP2C19 CYP2D6 DBH DDC DISC1 DLG1 DLG2 DLG3 DLGAP1 DLGAP3 DRD1 DRD2 DRD3 DRD4 DRD5 DTNBP1 EGF EGFR ESR1 ESR2 FAAH GABBR1 GABBR2 GABRA1 GABRA2 GABRA3 GABRA5 GABRA6 GABRB2 GABRB3 GABRD GABRE GABRG1 GABRG2 GABRG3 GABRP GABRQ GABRR1 GABRR2 GAD1 GAD2 GAL GALR1 GALR2 GALR3 GCH1 GDNF GHRH GHRHR GLO1 GLRA1 GLRA2 GLRA3 GLRB GMFB GNB3 GNRH1 GNRH2 GNRHR GRIA1 GRIA2 GRIA3 GRIA4 GRIK1 GRIK2 GRIK3 GRIK5 GRIN2A GRIN2B GRIN3A GRIP1 GRK3 GRM2 GRM3 GRM4 GRM5 GRM6 GRM7 GRP HCN4 HCRTR1 HCRTR2 HGF HOMER1 HOMER2 HOXA1 HTR1A HTR1B HTR1D HTR1E HTR1F HTR2A HTR2B HTR2C HTR3A HTR3B HTR3C HTR3E HTR4 HTR5A HTR6 HTR7 HTT IL1B IMMP2L INHBA INPP1 KCNN3 KNG1 L1CAM LEP LEPR LHCGR LIF LMX1A MAGI2 MAOA MAOB MAP2K5 MEIS1 NANOG NCAM1 NEUROD1 NEUROG1 NGF NGFR NKX2-1 NLGN1 NLGN2 NOS1 NOS1AP NOS2 NOS3 NPPA NPPB NPPC NPR1 NPR2 NPR3 NPSR1 NPY NPY2R NPY5R NR3C1 NR3C2 NRCAM NRG1 NRG2 NRG3 NRP1 NRXN1 NRXN2 NRXN3 NSF NSUN4 NTF3 NTF4 NTRK2 NTRK3 NTS NTSR1 NTSR2 OCA2 OLIG2 OPRD1 OPRK1 OSM OXT OXTR PBX1 PDYN PENK PICK1 PIK3CG PLCB4 PLCD4 PLCG1 PLCG2 PLD1 PLD2 PMCH PNMT POMC PPP1R1B PREB PRKCA PRL PRODH PTPRD PYY RELN S100B SDC2 SERPINA1 SERPINA6 SHMT1 SHMT2 SKOR1 SLC17A6 SLC17A7 SLC18A1 SLC1A1 SLC1A2 SLC1A3 SLC1A4 SLC1A6 SLC1A7 SLC22A3 SLC6A1 SLC6A11 SLC6A13 SLC6A2 SLC6A3 SLC6A4 SLC6A9 SLITRK1 SLITRK5 SNAP23 SNAP25 SNAP29 SOD2 SST SSTR1 SSTR2 SSTR3 SSTR4 SV2A SYN1 TAC1 TAC3 TACR1 TACR2 TBXT TEAD1 THAP1 TNF TOR1A TPH1 TPH2 TRH TRHR TRIM32 TRPM7 TSC2 UCN UCP2 VIP VIPR1 VIPR2
